Paper: PMC12879367
Source: Rummagene, which extracts columns of genes from supplementary tables. Genes are given as human symbols even where the study used another organism, and not in the table's order.

Column: 13058_2025_Article_2217.nxml-Table_2-Co-mutated_Biomarker
Genes (21): CCND1 SF3B1 MDM2 NSD3 IGF1R ARID1A BRCA2 ERBB2 MAP3K1 PPM1D MAP2K4 FGF19 NF1 AKT1 TP53 PTEN CDKN2A FGF3 FGFR1 FGF4 PIK3CA

Column: 13058_2025_Article_2217.nxml-Table_3-Co-mutated_Biomarker
Genes (10): TP53 HRAS ERBB3 RB1 BRAF EGFR KRAS NF1 ERBB2 MYC

Column: 13058_2025_2217_MOESM1_ESM.docx-4-Co-altered_Biomarker
Genes (15): GNAS KRAS CREBBP STAG2 BRCA1 NOTCH2 PBRM1 MAPK1 SETD2 CCNE1 SMARCA4 PRKDC KDM5C EGFR BAP1

Column: 13058_2025_2217_MOESM1_ESM.docx-5-PI3K_AKT_Pathway
Genes (13): TSC2 AKT2 TSC1 PIK3CD AKT1 AKT3 PIK3CA MTOR RICTOR STK11 PIK3CB RPTOR PTEN

Column: 13058_2025_2217_MOESM1_ESM.docx-5-MAPK_Pathway
Genes (18): MAP2K2 RASGRF1 MAP4K3 MAP2K7 MAP2K1 BRAF MAP3K8 MAP3K1 MAP4K2 ARAF NF2 RAF1 MAP2K4 RASA1 HRAS NRAS KRAS NF1

Column: 13058_2025_2217_MOESM1_ESM.docx-5-DDR_Pathway
Genes (44): FANCM ERCC2 FANCA ERCC3 RAD51 FANCD2 BRCA1 PALB2 FANCI FANCE XRCC2 EPCAM ARID1A RAD51D RAD51C ATRX XRCC3 FANCC RAD21 ERCC1 CDK12 BRIP1 RAD52 BLM ERCC4 ERCC5 XRCC1 ATR MUTYH MRE11 CHEK1 FANCF BRCA2 RAD54L PPP2R2A FANCG BAP1 RAD51B FANCL ATM RAD50 CHEK2 BARD1 NBN

Column: 13058_2025_2217_MOESM1_ESM.docx-5-Immuno-oncology_Pathway
Genes (13): MSH3 PDCD1LG2 MSH6 CD274 MLH1 PBRM1 POLE MSH2 CTLA4 PMS1 ARID2 POLD1 PMS2

Column: 13058_2025_2217_MOESM1_ESM.docx-5-Cell_cycle_Pathway
Genes (23): CCND1 E2F3 EP300 CDK4 CDKN2C MDM2 E2F1 SMAD3 TP53 CDKN2B CDK6 CCND3 PRKDC RB1 CDC6 CCND2 CREBBP CDKN1B CCNE1 CDKN1A CDKN2A CDK1 SMAD2

Column: 13058_2025_2217_MOESM1_ESM.docx-5-FGFR_Pathway
Genes (9): FGFR2 FGF4 FGF19 FGF3 FGFR4 FGFR3 FGFR1 FGF23 FGF6

Column: 13058_2025_2217_MOESM1_ESM.docx-5-RTK_Pathway
Genes (12): RET FGFR3 EGFR ALK FGFR1 PDGFRB ERBB2 ROS1 PDGFRA FGFR2 MET KIT

Column: 13058_2025_2217_MOESM1_ESM.docx-9-Co-altered_Biomarker
Genes (68): SMARCA4 MAP2K1 CCND1 ATRX PTEN SETD2 FGFR2 PIK3CA POLE RAD50 CDK2 ERCC4 TP53 TSC2 RARA CDK12 FANCC MSH3 TRAF3 RASA1 CCNE1 APC XPO1 RNF43 FGF19 FANCA CDKN1B BRCA2 TET2 MTOR PRKDC ARAF ATR MAP2K4 MLH1 PIK3R1 ERBB2 ASXL1 ERCC5 PBRM1 ARID1A FGF4 ERRFI1 MSH6 MAP3K1 NF1 AKT1 ATM MLH3 CBL CDK1 BRCA1 KRAS STAG2 RB1 FBXW7 BARD1 PIK3R2 SLX4 MYC NRAS FANCM BLM FGF3 CREBBP ERBB3 MYCL CTNNB1
